Paper: PMC7418713
Gene lists read by software from the paper's tables and supplementary files (Rummagene). Names were converted to human gene symbols, whatever the organism studied; row order is not kept.

Column: media-11.xlsx-LiPSC_GR1_1_up-regulated-Symbol
Caption: only 98 differentially expressed genes among manually and robotically cultured hiPSCs (Figure 3B and **Table S2**)  Table S2. Differentially Expressed Genes in Manually versus Robotically Cultured Cells. List of genes that were up- or downregulated in hiPSCs and hESCs after manual or robotic cell culture
Genes (27): APOE, BANF1, BBS9, BST2, CLDN6, DRAP1, DYNC2I1, FTL, GAPDH, HSPA8, ID1, LITAF, MFGE8, MT-CO2, NDUFS2, PKM, PPDPF, RPS3, RPS4Y1, RPS9, SFRP1, SOX2, STC1, TKT, TNNT1, UGP2, USP9X

Column: media-11.xlsx-LiPSC_GR1_1_down-regulated-Symbol
Genes (68): AK4, ALYREF, ATP5MK, CCND1, CD9, CNN3, COPS9, COX5B, COX6C, COX7B, COX8A, CYCS, DSEL, DUSP6, ENY2, ERH, FABP5, FKBP3, GLDC, HMGCS1, HNRNPAB, HSP90B1, HSPE1, HYOU1, IGDCC3, KDM1A, KRT8, L1TD1, LSM3, LSM7, MARCKSL1, MDK, MICOS10, MT1X, MT2A, NAA38, NICOL1, NUTF2, PABPN1, PCBP2, PDGFA, PEG10, PMAIP1, POLR3G, PPIB, RANBP1, RPL21, RPL39, RPL41, RPLP2, RPN1, RPS21, RPS27, SEC61G, SEM1, SLIRP, SNRPG, SPRY1, SRSF2, THOC6, TMA7, TMSB4X, TOMM7, TUBB6, UQCRB, UQCRQ, UTF1, ZIC1

Column: media-11.xlsx-WA09_down-regulated-Symbol
Genes (11): APOE, ATP5F1E, BEX1, COPS9, DNAJC15, H4C3, HNRNPAB, POLR2L, RPL22L1, SFRP1, SLIRP
